Paper: PMC6555472
Source: Rummagene, which extracts columns of genes from supplementary tables. Genes are given as human symbols even where the study used another organism, and not in the table's order.

Column: aging-11-101985-s001.xlsx-Sheet1-Supplementary_Table_1_Univariate_cox_proportional_hazard_regression_analysis_of_120_genes
Caption: well in DNMT3A, FLT3 or RAS mutation, as well as NPM1 wildtype patient subgroups (**Supplementary Figure 1**)
Genes (120): ADCY6, AKAP11, ANKRD28, ANKRD50, APPL1, ARHGAP32, ARID1B, ASH1L, ATAD2, BCL7A, BCOR, BTBD3, CBX2, CBX5, CDK6, CDKN1B, CEMIP2, CEP135, CHD9, CIT, CLOCK, CLSPN, COX20, CREB3L2, CTDSPL2, DDHD1, DENND11, DLC1, DNM1L, EEA1, ERC1, EREG, ERG, ERMP1, EZH2, FBXL20, FSCN1, GDF11, GPATCH8, HMBOX1, HOXA10, HOXA9, IBTK, IKZF2, INO80D, INSR, ITPR1, JAZF1, KCNQ5, KIT, KMT2A, KRIT1, LUZP1, MAN2A1, MAT2A, MED12L, MEF2C, MEIS1, MEST, MSH2, MYB, NET1, NIPA1, NOD2, NR2C2, NUCKS1, OCRL, OTUD4, PAXBP1, PBRM1, PFAS, PHF6, PKD2, PM20D2, POLQ, PTPN14, PURA, QSER1, RAB5B, RBBP6, RBL1, RCN2, REV3L, RFX7, RIF1, RPAP2, RPS6KA5, RREB1, RUNX1T1, SACS, SERINC5, SH3PXD2A, SLC25A36, SLC7A1, SMARCAD1, SMCR8, SOX4, SPRY2, SREK1, STMN1, TBC1D2, TENT5A, TGFBI, TRIM71, TRIO, UBE2V1, UBN2, VMA21, VPS13C, WEE1, WNK3, XBP1, ZBTB10, ZC3H12C, ZNF107, ZNF431, ZNF460, ZNF644, ZNF711, ZNRF1
